Paper: PMC8652300
Source: Rummagene, which extracts columns of genes from supplementary tables. Genes are given as human symbols even where the study used another organism, and not in the table's order.

Column: fnins-15-744743.nxml--Gene_Symbol; fnins-15-744743.nxml--Ensembl
Caption: of development. The final list consisted of 46 genes and can be seen in **Table 3**  List of genes co-expressed with the BDNF gene and included in the PFC BDNF ePRSENSG00000142657ENSG00000094916ENSG00000119335ENSG00000213024ENSG00000143256ENSG00000066117ENSG00000115484ENSG00000166226ENSG00000188342ENSG00000104408ENSG00000141424ENSG00000063015ENSG00000154640ENSG00000134323ENSG00000115758ENSG00000163297ENSG00000142867ENSG00000163468ENSG00000101608ENSG00000142864ENSG00000153234ENSG00000085552ENSG00000105426ENSG00000100410ENSG00000171490ENSG00000168374ENSG00000165030ENSG00000058262ENSG00000106588ENSG00000137094ENSG00000057608ENSG00000147862ENSG00000048540ENSG00000142676ENSG00000155130ENSG00000165617ENSG00000132510ENSG00000181163ENSG00000132964ENSG00000154358ENSG00000153487ENSG00000076053ENSG00000065911ENSG00000198604ENSG00000140612ENSG00000125966
Genes (45): ANTXR2, ARF4, BAZ1A, BCL10, BTG3, CBX5, CCT2, CCT3, CCT4, CDK8, DACT1, DNAJB5, EIF3E, GDI2, GTF2F2, IGSF9, ING1, KDM6B, LMO3, MMP24, MTHFD2, MYCN, MYL12A, NFIB, NFIL3, NPM1, NR4A2, NUP62, OBSCN, ODC1, PFDN2, PGD, PHF5A, PSMA2, PTPRS, RBM7, RPL11, RSL1D1, SEC11A, SEC61A1, SERBP1, SET, SEZ6, SLC39A6, SMARCD1
